Paper: PMC8659370
Gene lists read by software from the paper's tables and supplementary files (Rummagene). Names were converted to human gene symbols, whatever the organism studied; row order is not kept.

Column: main.nxml--Chemokines; main.nxml--Unnamed_0; main.nxml--Chemokine
Caption: are produced by epidermal KCs and act as immune cell chemoattractants (Tables 4 and **5**)  Receptors Expressed in Immune Cells Associated with PsoriasisCXCR2CXCR3CCR4CCR6CCR7CCR8CCR10CX3CR1
Genes (22): CXCL8, CCL17, CCL4, CXCL16, CCL2, CCL19, CXCL2, CCL21, CX3CL1, CXCL10, CCL3, CCL11, CCL20, CXCL9, CXCL12, CCL27, CXCL11, CXCL1, CCL22, CXCL5, CCL18, CCL5

Column: main.nxml--Receptor
Caption: are produced by epidermal KCs and act as immune cell chemoattractants (Tables 4 and **5**)  Receptors Expressed in Immune Cells Associated with PsoriasisCXCR2CXCR3CCR4CCR6CCR7CCR8CCR10CX3CR1
Genes (8): CCR4, CCR7, CCR10, CX3CR1, CCR6, CXCR2, CXCR3, CCR8
